Gene lists read by software from the paper's tables and supplementary files (Rummagene). Names were converted to human gene symbols, whatever the organism studied; row order is not kept.

Genes (7): CCR3, GAPDH, IL13, IL4, IL5, MUC5AC, PTGS2
Column: molecules-26-01854.nxml--Gene

Paper: PMC8037444
